Source: Rummagene, which extracts columns of genes from supplementary tables. Genes are given as human symbols even where the study used another organism, and not in the table's order.

Genes (28): AKAP6, ATP6V1D, CAMKMT, EPB41L5, EPS15, GLT1D1, IRAK3, KRABD5, LAMB1, MARK4, MYO1F, NAP1L4, NIPSNAP3A, PARP8, PRORP, PTPN12, RNF24, SCAF11, SLMAP, STON1-GTF2A1L, TBCD, TMEM65, TMEM87A, TRUB1, UBAP2, ZNF626, ZNF730, ZNF91
Column: ijms-24-09545.pdf-2-Unnamed_2

Genes (8): GAPDH, GPRC5B, IL10, PRORP, PTMA, SACK1C, STING1, VHL
Column: ijms-24-09545.pdf-7-Gene_Symbol

Genes (12): ARIH1, BAZ2A, BCL2L2, CTNNB1, GAPDH, GPRC5B, IL10, PRORP, PTMA, SACK1C, STING1, VHL
Column: ijms-24-09545.nxml--Gene_Symbol
Caption: and U6 for miRNAs, respectively. The primers for circRNAs and mRNAs are listed in **Table 4**  Primers for circRNAs and mRNAshsa_circ_0001850RHsa_circ_0003241hsa_circ_0006552hsa_circ_0008641hsa_circ_0081931ARG-1ARIH1BAZ2ABCL2L2CTNNB1FAM83CGPRC5BIL-10iNOSKIAA0391MITAP21PTMATNF-αVHLGAPDHF

Paper: PMC10253871
